Paper: PMC11118635
Source: Rummagene, which extracts columns of genes from supplementary tables. Genes are given as human symbols even where the study used another organism, and not in the table's order.

Column: nihpp-2024.05.17.24307556v1.nxml-Table_1-Gene_cS2G
Genes (8): ACTN1 AGPAT3 BMP4 CD9 FOXP1 INS OVOL1 WNT7A

Column: media-1.xlsx-S23-Unnamed_6
Genes (1609): A1CF AARD ABCA1 ABCA7 ABCB4 ABCB6 ABCC5 ABHD15 ABHD17A ABHD17C ABHD2 ABI3 ABI3BP ABO ABRACL ACAN ACAP1 ACAP2 ACER2 ACKR1 ACOXL ACSL1 ACSL3 ACTB ACTMAP ACTN1 ACVR1B ACVR1C ACVRL1 ADAM11 ADAM12 ADAM33 ADAMTS10 ADAMTS2 ADAMTS6 ADAMTS9 ADAMTSL1 ADCY3 ADCY5 ADCY7 ADD1 ADISSP ADRA1D ADRB2 AEBP2 AFAP1 AFDN AFF1 AFMID AGO2 AGPAT3 AGT AHNAK AK3 AKAP11 AKAP19 AKAP5 AKIP1 AKR7A2 ALDOA ALOX15 ALPK1 ALPL AMDHD2 AMIGO1 AMPD3 AMZ1 ANAPC1 ANGPTL4 ANK1 ANK3 ANKDD1A ANKRD10 ANKRD11 ANKRD12 ANKRD22 ANKRD55 ANO1 ANTKMT ANTXR1 ANXA5 AOC1 APCDD1 APOBEC3A APOBR APOC1 APOLD1 AQP1 AQP10 ARAP2 ARFIP1 ARHGAP15 ARHGAP18 ARHGAP24 ARHGAP31 ARHGAP42 ARHGAP45 ARHGEF10 ARHGEF18 ARHGEF25 ARHGEF3 ARHGEF40 ARID1A ARID1B ARID5B ARIH2 ARK2N ARPC2 ARRB2 ARRDC1 ARVCF ASB13 ASB2 ASCC3 ASF1A ASIC4 ASPN ASPSCR1 ASTN2 ASXL2 ATAD2B ATF7 ATG4B ATP11A ATP11B ATP2A3 ATP5F1D ATXN1 ATXN7L3 AXIN2 AXL B3GNT2 B4GALNT3 BACH2 BAK1 BAMBI BANK1 BANP BARHL2 BARX1 BATF BATF3 BAX BAZ1A BCAR1 BCAR3 BCDIN3D BCKDHB BCL11A BCL2 BCL2L1 BCL2L11 BCL3 BCL6 BCL9 BEND3 BGLAP BHLHE40 BHLHE41 BID BLID BLOC1S4 BLTP1 BMF BMP2 BMP4 BMP6 BNC2 BOK BRD3 BRD3OS BRI3BP BRIP1 BRSK2 BRWD1 BTG2 BTRC BUD13 BYSL BZW2 C11orf68 C12orf42 C1QTNF6 C1orf105 C20orf203 C22orf39 C3orf80 C5AR1 CABLES1 CACNA2D3 CACNB2 CACNG4 CADM1 CADM3 CAMK1D CAMK4 CAMKMT CARD11 CARD9 CARMIL1 CASP8 CASP8AP2 CASZ1 CAV1 CAVIN2 CBFA2T3 CBS CBX5 CBX6 CBX8 CCDC154 CCDC34 CCDC66 CCDC69 CCDC71L CCDC82 CCDC88B CCN4 CCNB1 CCND1 CCND2 CCND3 CCNE1 CCNE2 CCR1 CCR4 CCR7 CCSAP CD101 CD109 CD200 CD247 CD302 CD33 CD6 CD81 CD9 CDC14A CDC42EP3 CDC7 CDCA7 CDH13 CDHR4 CDK11B CDK6 CDKN1C CDKN2D CDON CDYL2 CEACAM19 CEBPA CEBPB CEBPE CELF2 CELF4 CEP250 CERS6 CFAP184 CFAP251 CFAP45 CFD CFLAR CHCHD7 CHD1 CHD3 CHD7 CHEK2 CHI3L2 CHKB CHLSN CHRD CHST2 CHSY1 CIB4 CIC CIMAP1B CIRSR CITED2 CITED4 CLC CLCF1 CLDN14 CLEC16A CLEC4M CLK2 CLPSL1 CLPTM1L CLXN CLYBL CMIP CMKLR1 CMTM7 CNN2 CNNM3 CNPPD1 CNTFR COA6 COL16A1 COL1A1 COL21A1 COL4A1 COL4A2 COL6A2 COL7A1 COL8A1 COL9A3 COPZ1 CORO6 COTL1 COX4I1 COX6A1 CPA4 CPEB3 CPEB4 CPT1C CREB3L2 CREB5 CRELD1 CRIM1 CRIP1 CRISPLD1 CRISPLD2 CRMP1 CRTC1 CRTC3 CSF1 CSF1R CSF3R CSK CSNK1G1 CSNK1G3 CSTF2T CSTF3 CTBP1 CTBP2 CTCFL CTDNEP1 CTDSPL2 CTF1 CTIF CTLA4 CTR9 CTU2 CUBN CUX1 CXCL12 CXCL6 CXCR1 CXCR4 CXCR5 CXXC5 CYBRD1 CYP26A1 CYP26C1 CYP2A6 CYRIB DAB2 DACH1 DARS1 DCAF5 DCLK1 DCLRE1B DDN DDX17 DDX39A DDX5 DDX55 DEF6 DENND2D DET1 DGKD DGKG DGKQ DHRS3 DICER1 DIP2B DIPK1A DLC1 DLK1 DLL1 DLX5 DMBX1 DNAH2 DNAJA1 DNAJB8 DNASE1 DNASE1L2 DNMT3A DOCK10 DOK2 DPF3 DPP7 DR1 DRAM2 DRC11 DRC5 DROSHA DUSP1 DUSP4 DUSP6 DYRK1A E2F1 E2F3 E2F7 EBF2 ECE1 ECE2 EDARADD EEF1A2 EEF1G EFCC1 EFEMP1 EGFL7 EGLN2 EGR4 EHBP1L1 EHD3 EHD4 EIF2AK4 EIF4E3 EIF4G2 EIF4G3 EIF6 ELANE ELAVL2 ELF1 ELL ELL2 ELMO1 ELN EMILIN2 EMP1 EMP2 EMX2 EN1 ENDOD1 ENO1 ENO3 ENTPD4 EOMES EP400 EPHB2 EPSTI1 ERBB3 ERC1 ERG ESR1 ESYT2 ETAA1 ETS1 EXOC3L4 EYA4 EZH2 F5 FADD FADS1 FAH FAIM2 FAM114A1 FAM117A FAM13A FAM174C FAM193B FAM20A FAM43A FAM53B FANCE FARP2 FASLG FBN2 FBRSL1 FBXO11 FBXO32 FBXO48 FBXO5 FBXO6 FBXO7 FBXO9 FBXW7 FCER1G FCGRT FDXACB1 FGA FGD2 FGD5 FGF1 FGF18 FGF2 FGFR1 FGFR2 FGFR3 FGFR4 FGFRL1 FHIP2B FHL3 FHOD1 FIBCD1 FILIP1 FKBP11 FLI1 FLT3 FMNL1 FN1 FN3K FNDC3B FNTB FOSB FOXC1 FOXC2 FOXD2 FOXF2 FOXK2 FOXL1 FOXN3 FOXO1 FOXO3 FOXP1 FOXP2 FOXP4 FRAT2 FRMD4A FRS2 FRZB FSTL3 FTH1 FTO FUBP1 FUT7 FYN FZD7 GAA GADD45G GAL3ST2 GAREM1 GAS1 GAS2L1 GAS2L2 GAS6 GAS7 GATA2 GATA3 GATA5 GATB GCDH GCK GCSAML GDF15 GDF5 GDPD5 GFI1 GFI1B GGNBP2 GGPS1 GIMAP1 GINS2 GLCE GLDN GLI2 GLIS1 GLIS3 GLOD4 GLRX GLRX5 GMPPB GMPR GMPR2 GNA15 GNAI2 GNAS GNB2 GNGT2 GNPDA1 GOLIM4 GPCPD1 GPR157 GPR18 GPR27 GPR35 GPR75-ASB3 GPR84 GPR85 GPRIN3 GPX4 GPX7 GRB7 GREM2 GRK5 GRTP1 GSAP GSDMC GSE1 GTF2H1 GTF2IRD1 GTF3A GTF3C5 GTPBP2 GYPA H1-10 H2AZ2 H3-3A H3-3B HAAO HAMP HBS1L HCRTR2 HDAC3 HDAC7 HDGFL2 HES6 HEXIM1 HGFAC HHAT HHEX HHIP HHIPL1 HIC1 HIPK1 HIVEP2 HIVEP3 HK1 HLX HMCN1 HMGA1 HMGB1 HMGN1 HMGN2 HNRNPAB HNRNPH1 HNRNPUL1 HOMEZ HOXA10 HOXA3 HOXA5 HOXB5 HOXB6 HOXC12 HOXC6 HOXC9 HOXD3 HOXD9 HRAS HRH1 HS6ST1 HSH2D HSP90AB1 HSPA4 HSPB3 HTR3A HTRA1 HYAL1 ICAM5 ID2 ID3 ID4 IDH2 IER2 IER5 IFI35 IFRD1 IFRD2 IGF1R IGF2 IGF2BP2 IGF2BP3 IGFBP3 IGFBP5 IGSF9B IKBKE IKZF1 IKZF2 IKZF3 IL11 IL12A IL12RB1 IL16 IL20RA IL21R IL27RA IL2RA IL38 IL5RA IL6 IL6R IL7 IL7R INHBB INS INSM1 INSR IPPK IRAK2 IRF1 IRF2BP2 IRF8 IRS1 IRS2 IRX1 IRX5 ITGA1 ITGA4 ITGA8 ITGB2 ITGB8 ITPKB ITPR1 ITPR3 JADE2 JAG1 JAK1 JAK2 JCAD JMJD1C JMJD4 JPH2 JUND JUP KANK2 KAT7 KCNA10 KCNK5 KCNN4 KCNS3 KDM2A KDM6B KDR KHNYN KIAA1549 KIF1C KIF22 KIF2C KISS1R KIT KLC4 KLF1 KLF12 KLF16 KLF2 KLF3 KLF5 KLHDC10 KLHL1 KLHL42 KLK14 KMT5C KNL1 KRI1 KSR1 L3MBTL3 LAMP1 LAPTM5 LARP6 LCORL LDB1 LDLRAD4 LEF1 LFNG LHPP LHX2 LHX3 LIF LIMA1 LIN28A LIN28B LMNB2 LMO1 LMX1A LMX1B LNX1 LNX2 LOX LOXL1 LPAR1 LPAR5 LPCAT3 LPCAT4 LPIN2 LRP1 LRP5 LRP6 LRPPRC LRRC25 LRRC32 LRRC8A LRRK2 LRWD1 LSM14A LSM4 LSP1 LTBP1 LTBP2 LTBP3 LTBP4 LTBR LTV1 LY86 LYN LYRM4 LYSMD1 LYST LZTS2 MAB21L4 MACROH2A1 MAF MAFB MAK16 MAML1 MAN1C1 MAN2B2 MAP2K6 MAP3K1 MAP4K4 MAP7 MAPK4 MARCKS MAST3 MAST4 MATK MBL2 MC3R MCAT MCL1 MCM8 MDGA1 MDM2 MEAK7 MECOM MED13L MED16 MED19 MED24 MEDAG MEF2C MEF2D MEIS1 MEIS2 MET METTL25 METTL6 MEX3A MEX3B MFAP3 MFSD2B MGAT4B MICAL2 MICU3 MIDN MIEN1 MIER3 MIIP MINDY2 MINK1 MITF MKKS MKLN1 MKX MLH1 MLKL MLLT1 MMP11 MMP14 MN1 MORC3 MPHOSPH6 MPO MPRIP MPST MPZL2 MPZL3 MRC2 MRGPRF MRGPRX3 MRPL14 MRPL22 MRPS10 MRPS18A MRPS6 MRTFA MSGN1 MSI1 MSI2 MSTO1 MTARC1 MTERF2 MTFR1L MTHFR MTMR3 MTSS2 MTX1 MXD3 MXI1 MYB MYBPC1 MYC MYEOV MYH2 MYH9 MYLIP MYO1B MYO1C MYO1G MYO9B MYOCD N4BP2 NAA20 NABP1 NAP1L1 NATD1 NAV3 NBEAL2 NBL1 NCAM1 NCF4 NCKIPSD NCOA2 NCOA5 NCOR2 NDOR1 NDUFS6 NDUFV2 NECTIN2 NEDD9 NEK2 NEK6 NEUROG3 NFATC1 NFATC2 NFATC4 NFIA NFIB NFIC NFIL3 NFKB1 NFKBIA NGFR NHERF1 NHERF2 NIBAN1 NIBAN2 NINJ2 NINL NKD1 NKX2-1 NKX2-3 NKX3-2 NLRC5 NLRP3 NNMT NOS3 NOTCH3 NOX4 NPEPPS NPIPA7 NPM1 NPNT NPPA NPPC NPR2 NPR3 NQO1 NR2C2 NR2F2 NR2F6 NR3C1 NRBP1 NREP NRF1 NRIP1 NRP2 NRROS NSD2 NSF NT5C2 NT5C3A NTN4 NUCLEOLIN NUDT2 NUDT4 NUS1 NUTM2G NXPH4 ODC1 ODF1 ODF2L OR5K3 OR8S1 OSER1 OTULIN OVOL1 P2RX2 P2RY2 P4HA2 PACS1 PAK1IP1 PAK2 PALM2AKAP2 PAPPA PAPPA2 PAQR5 PAQR8 PAQR9 PARD3B PARD6B PARP11 PATJ PBRM1 PCBD1 PCDH7 PCDHGA10 PCGF2 PCIF1 PCLAF PCSK2 PCSK5 PCSK9 PDCD1 PDCD5 PDE10A PDE1A PDE3B PDE4A PDGFRA PDGFRB PDIA5 PDLIM1 PDZRN3 PERP PEX39 PFKM PFKP PFN2 PGP PGPEP1L PGRMC2 PHF23 PHTF1 PID1 PIEZO1 PIGC PIK3CA PIK3R1 PIK3R5 PITPNC1 PITRM1 PKN3 PKNOX2 PLAC8 PLAG1 PLAGL1 PLCD4 PLCG2 PLCH2 PLCL2 PLEC PLEK2 PLEKHA1 PLEKHA2 PLEKHA5 PLEKHG1 PLEKHM1 PLEKHN1 PLEKHO1 PLEKHO2 PLPP1 PLPPR3 PLXDC2 PLXNB2 PLXNC1 PMAIP1 PMEPA1 PML PNMA1 PNMA2 PNP PNPT1 POLE2 POLR2A POLR2H POM121 PPARG PPARGC1A PPARGC1B PPM1B PPP1R13L PPP1R15A PPP3R1 PPP5C PPP6R1 PPTC7 PRDM16 PRDM6 PRDX3 PREX1 PRIM1 PRMT1 PRMT6 PROSER2 PROX1 PRPF4 PRR16 PRRX1 PRSS23 PRSS33 PRTFDC1 PSMB5 PSME2 PTBP1 PTCH1 PTEN PTGFRN PTHLH PTK2B PTMA PTOV1 PTPDC1 PTPN1 PTPN7 PTPRC PTPRG PXMP4 QSOX2 R3HDM4 RAB11FIP4 RAB34 RAB44 RAC2 RAD23A RAI14 RALGDS RALYL RAP1GAP RAPGEF3 RAPGEF5 RARA RARB RARG RASA2 RASA3 RASAL3 RASGEF1C RASGRF2 RASGRP1 RASGRP3 RASL11B RASSF3 RBFOX2 RBM17 RBM38 RBMS3 RBPMS RCAN1 RCL1 RCOR1 RCSD1 RDH10 RDH14 RESF1 REST RETSAT RFX7 RGP1 RGS10 RGS17 RGS19 RGS3 RHBDD2 RHBDF2 RHCG RHEB RHOF RHOQ RHPN2 RILPL1 RIMKLB RIN3 RMND1 RNASEH2C RNF145 RNF146 RNF166 RNF19A RNPEPL1 RORA RORC RPAIN RPAP3 RPL18A RPL27A RPN1 RPS6KA4 RPS6KB2 RRAGC RRAS RRBP1 RREB1 RSF1 RSPO3 RTEL1 RUNX1 RUNX2 RUNX3 RXRG RYBP S1PR1 S1PR2 S1PR3 S1PR4 SAE1 SALL1 SAMD4A SAP30L SAT2 SATB1 SATB2 SAV1 SBNO2 SBSPON SCARF2 SCD SCLY SCMH1 SCO2 SCRIB SCYL1 SDC3 SELL SEMA3A SEMA3G SENP1 SEPTIN4 SEPTIN5 SEPTIN7 SEPTIN9 SERPINC1 SERPINE2 SERPINF1 SERTAD2 SESN3 SET SFMBT2 SFTPC SGCA SGK2 SH2B3 SH2D6 SH3BP4 SH3PXD2A SHANK3 SHARPIN SHB SHH SIAH2 SIGLEC9 SIRPA SIRPB1 SIX3 SKI SKIL SLA SLAIN2 SLC12A2 SLC12A5 SLC12A7 SLC12A8 SLC16A6 SLC16A7 SLC1A3 SLC1A7 SLC20A2 SLC22A23 SLC22A5 SLC23A2 SLC25A16 SLC25A37 SLC35B3 SLC38A10 SLC38A2 SLC39A12 SLC39A4 SLC40A1 SLC43A2 SLC43A3 SLC44A3 SLC45A4 SLC4A2 SLC4A4 SLC4A7 SLC6A6 SLC6A9 SLC7A1 SLC7A6 SLCO1B3 SLFN14 SLX4IP SMAD3 SMAD5 SMAD6 SMAD7 SMARCD3 SMC3 SMG6 SMIM1 SMIM2 SMIM22 SMOC1 SMOX SMURF2 SNAI3 SNED1 SNRPB2 SNTA1 SNX10 SNX24 SNX3 SOCS2 SOCS3 SORBS2 SOX17 SOX5 SOX6 SP140 SP3 SP9 SPAG1 SPAG16 SPAG17 SPARCL1 SPATA13 SPATA6L SPEF2 SPHK1 SPIN1 SPINDOC SPRED1 SPRTN SPRY1 SPRY4 SPRYD3 SPRYD4 SPSB1 SPTB SPTBN1 SREBF1 SRP14 SRSF9 SSC5D SSH3 SSR1 ST3GAL4 ST6GAL1 ST6GALNAC4 ST6GALNAC6 STARD3NL STAT4 STAT6 STC2 STEAP1B STIMATE STK17A STK38L STMN3 STMP1 STRN STX10 STX7 SUFU SULF1 SUPV3L1 SURF1 SVBP SWAP70 SYBU SYNDIG1L SYNGR3 SYNPO2 SYT17 SYT5 TADA2B TAF3 TAF8 TAGAP TAL1 TAS2R19 TASOR TBC1D1 TBC1D14 TBCA TBX15 TBX2 TBX21 TBX3 TBX4 TBX6 TC2N TCEA2 TCF20 TCF21 TCF25 TCF4 TCF7 TCF7L2 TCFL5 TCIM TCP11 TEAD4 TECPR2 TENM3 TENT4B TENT5A TENT5C TESC TET2 TFR2 TFRC TGFB2 TGFB3 TGFBR2 TGFBR3 TH THADA THAP10 THBS3 THRA THRB THSD4 TICAM1 TIGAR TIGD7 TIMP3 TK1 TLE1 TLE4 TLN2 TM2D3 TMBIM1 TMBIM4 TMC6 TMC8 TMCC2 TMEM120B TMEM129 TMEM131L TMEM150C TMEM171 TMEM176B TMEM63A TMEM86B TMEM91 TMX2 TNC TNFAIP3 TNFAIP8 TNFRSF13B TNFRSF19 TNFRSF1A TNFRSF1B TNFRSF21 TNFRSF6B TNFRSF8 TNFSF11 TNFSF13B TNIP1 TNRC6C TNS1 TNS2 TOMM34 TOMM40 TOX3 TP53INP1 TPM1 TPM3 TPM4 TPPP TRABD TRAF3 TRAPPC2L TRIB1 TRIB2 TRIL TRIM14 TRIM24 TRIM29 TRIM58 TRIP10 TRMT11 TRPS1 TRPT1 TSC1 TSLIG1 TSLIG2 TSLIG3A TSLP TSPAN10 TSPAN32 TSPOAP1 TTC39C TUBB2A TWF2 TWIST1 TWIST2 TXN TXNDC11 TXNDC5 TYK2 TYMS UACA UBE2D3 UBE2L3 UGCG UGDH UHRF1 UMOD UMODL1 UNCX UNKL URB2 USB1 USE1 USP25 USP30 USP49 UTP11 UVSSA UXS1 VAMP5 VAV1 VAV2 VAV3 VEGFA VLDLR VPS37B VSIR WDCP WDR33 WDR81 WFIKKN1 WHAMM WIPF1 WIZ WLS WNK2 WNT1 WNT5A WNT5B WNT7A WNT7B XPO7 XPOT XTBD1 YARS1 YES1 YWHAQ YY1 ZBED5 ZBTB10 ZBTB14 ZBTB16 ZBTB38 ZBTB4 ZBTB42 ZBTB46 ZBTB7A ZBTB7B ZBTB7C ZC3H12A ZC3H18 ZCCHC2 ZCCHC24 ZDHHC21 ZFHX3 ZFP36L2 ZFP37 ZFPM1 ZFPM2 ZFR2 ZKSCAN1 ZMIZ1 ZMYND15 ZMYND8 ZNF160 ZNF217 ZNF219 ZNF30 ZNF319 ZNF334 ZNF358 ZNF385A ZNF423 ZNF462 ZNF467 ZNF483 ZNF503 ZNF512B ZNF516 ZNF521 ZNF597 ZNF608 ZNF648 ZNF664 ZNF697 ZNF709 ZNF710 ZNF804A ZNF805 ZNF827 ZNF831 ZP1 ZPBP ZSWIM4 ZYX
